Source: Rummagene, which extracts columns of genes from supplementary tables. Genes are given as human symbols even where the study used another organism, and not in the table's order.

Genes (10): CCL8, CCL20, CCL17, CCL7, CCL25, VEGFA, IL6, CCL11, CXCL12, CCL5
Column: ijms-21-05936.nxml--Proteins
Caption: been catalogued for future experimental designs and the generation of hypotheses (Table 1 and **Table 2**)  Disparate recruitment of proteins and cytokines in breast cancerVEGFIL6ResistinIFN-γSyndecanCCL7CCL8CCL5CCL17CCL25CCL11CCL20CXCL12

Paper: PMC7460595
